Source: Rummagene, which extracts columns of genes from supplementary tables. Genes are given as human symbols even where the study used another organism, and not in the table's order.

Genes (8): NPHP3, WDR19, IQCB1, NPHP4, NPHP1, CEP290, IFT54, SDCCAG8
Column: biomolecules-15-00667.nxml-Table_1-Gene

Paper: PMC12109206
